Gene lists read by software from the paper's tables and supplementary files (Rummagene). Names were converted to human gene symbols, whatever the organism studied; row order is not kept.

Genes (820): AATF, ABCD1, ABLIM3, ACAP1, ACHE, ADAM11, ADAMTS14, ADAMTS17, ADAMTSL2, ADAP1, ADAR, ADCY1, ADGRA2, ADGRL1, ADISSP, AGO1, AGPAT3, AGRN, AHRR, AIF1L, AK1, AK3, AKAP11, AKAP3, ALPG, AMER2, AMOTL1, ANK1, ANKFY1, ANKRD23, ANKS4B, ANPEP, AP2A2, APC2, APOE, AQP10, ARAF, ARC, ARHGAP1, ARHGAP11A, ARHGDIA, ARK2C, ARL4C, ARL8A, ARRB2, ASB13, ASB16, ASB6, ASH1L, ASPNAT, ATP2B3, ATP5F1D, ATP6V0C, ATP6V0E2, ATP8B2, ATP9A, AZU1, B4GALT5, BARHL1, BBC3, BBS5, BCL2L13, BCL2L15, BCORL1, BEND3, BET1L, BICDL2, BLK, BRSK2, BTBD3, C10orf90, C14orf119, C14orf180, CA5B, CACFD1, CACNA1D, CACNA1E, CACNG7, CACTIN, CALB2, CALML3, CALR, CAMKMT, CAPS, CARM1, CASKIN2, CASP2, CASZ1, CBARP, CBFA2T3, CBL, CCDC9B, CCL22, CCND1, CCR1, CCR7, CD180, CD209, CD27, CD40LG, CD5L, CD79A, CD93, CD99L2, CDAN1, CDC14B, CDC42BPB, CDC42EP1, CDC42EP4, CDCA4, CDHR1, CDK5R1, CDK5R2, CDKN2A, CEBPB, CELSR1, CENPO, CEP104, CEP63, CFAP263, CHD5, CHMP1A, CHRNA4, CHRNB2, CHST15, CIAO1, CIT, CITED2, CLCN6, CLCN7, CLDN15, CLDN6, CLSTN1, CNIH2, CNN2, CNNM4, CNOT12, CNP, CNTN2, CNTNAP2, COL4A3, COL8A2, CORO2B, CPSF2, CRABP2, CRB2, CREB3L3, CRISP1, CRTC1, CSNK1G2, CST7, CST9, CTDP1, CTDSP1, CX3CL1, CYB561, CYP2B6, CYP2W1, CYP3A43, CYP46A1, CYP4F22, CYP8B1, DAGLB, DBH, DBT, DDA1, DDN, DEF8, DENND4B, DENND6B, DEUP1, DGKD, DGKQ, DGKZ, DHTKD1, DIS3L2, DISC1, DLC1, DLGAP4, DLX2, DOK7, DPP9, DPPA4, DPYSL4, DUSP14, DUSP18, DUSP19, DUSP8, EEF1A2, EEPD1, EFNA5, EHMT1, ELAVL3, ELOA, ELP5, EMC10, EML3, EMP3, EN1, EPHA2, EPHB2, EPHB4, EPN3, EPO, ERLIN2, EVC, EXOC4, EXTL1, EXTL3, EZR, FADD, FAM167B, FAM199X, FAM43A, FAM43B, FAM78A, FAM81A, FASN, FBLIM1, FBXL16, FBXW5, FIZ1, FKBP15, FKBP8, FLCN, FLT4, FMNL3, FNBP1, FOSB, FOXK1, FOXK2, FOXN4, FOXP4, FPGS, FRAT1, FXYD6, FZD1, FZD8, GALNT17, GALNT2, GATAD2A, GATB, GATD1, GGA3, GHDC, GID4, GIGYF1, GLI3, GLO1, GLT1D1, GMDS, GMEB2, GNAI2, GNB1, GP5, GPC1, GPD1, GPR107, GPR37L1, GPR83, GPRC5B, GRAMD4, GRAP, GRB2, GREM2, GRIN1, GRIN2D, GRINA, GRK2, GRK6, GRM4, GSK3A, GTF3C1, GTPBP1, GUCD1, H6PD, HAND2, HAPLN3, HCN2, HDAC10, HDAC4, HELZ2, HES2, HIC2, HMGA1, HNF4A, HNRNPUL1, HOXA6, HOXB6, HOXC10, HOXC11, HR, HRH3, HSPA12B, HSPB7, HTRA3, HTT, HUS1, IER5L, IFI35, IFNLR1, IGF2BP2, IGFBP6, IGHMBP2, IKZF1, IL11, IL17RD, IL34, IL4R, ILF3, ILRUN, ING5, INHBB, INO80E, INPPL1, INSM1, INTS15, IPO9, IRAK2, ISL2, ITPKB, JADE2, JOSD2, JUNB, JUP, KAT5, KATNIP, KCNAB3, KCNIP3, KCNK5, KCNN1, KCTD12, KCTD2, KDM1B, KDM2A, KDM6B, KHDC3L, KHSRP, KIAA0513, KIAA0930, KIF21B, KIF3A, KIFC2, KLC2, KLF13, KLHL25, KLHL6, KLK15, KLK9, KREMEN1, KRT6C, L3MBTL2, LATS1, LCN1, LDLRAP1, LDOC1, LEMD2, LHPP, LHX5, LIME1, LIMS2, LIN28A, LINGO1, LLGL1, LLGL2, LMF1, LMNA, LPCAT1, LPIN2, LPIN3, LRATD1, LRCH4, LRP1, LRRC14, LRRC25, LRRC3, LTBP4, LZTS1, MACROD1, MACROH2A2, MAFB, MALL, MAMDC4, MAP1LC3A, MAP2K2, MAPK15, MAPK1IP1L, MAPK8IP3, MAU2, MBD6, MBOAT1, MCAT, MCF2L2, MCM5, MDGA1, MED1, MEF2D, MEFV, MESD, METTL16, MGAT5B, MGRN1, MIA2, MIDN, MIER2, MIGA2, MINK1, MIS18A, MKI67, MKNK2, MLLT1, MMAB, MMP15, MMP24, MMP25, MMRN1, MN1, MNT, MPHOSPH8, MS4A15, MSI2, MSX2, MTG2, MTSS2, MVB12A, MVD, MX2, MXD4, MYLK2, MYO1D, MYO1F, MYO1G, MYOD1, MYORG, MYT1L, N4BP3, NACC1, NAV2, NBEAL2, NCLN, NCS1, NECTIN1, NEUROD2, NF2, NFIC, NFIX, NGB, NGFR, NKX3-2, NLRP8, NOL3, NPAS4, NPHP4, NPTX1, NPTX2, NR5A1, NRG2, NRROS, NRTN, NSUN4, NUB1, NXN, NXPH4, NYAP1, OLFM1, OR2C3, OSBPL7, OSR1, OTOF, OTOS, OTUB1, OTUD3, OTX1, OVOL1, PABPC1L2B, PACS2, PACSIN1, PACSIN2, PAFAH1B1, PALM, PARP10, PASD1, PAX2, PAXX, PCDHA6, PCGF3, PCSK1N, PDCD1, PDCD11, PDGFB, PDGFRA, PDPK1, PDXK, PFAS, PFKFB3, PGAP3, PGBD5, PGBDF, PGPEP1, PGS1, PHOX2B, PHPT1, PIK3C2B, PIK3CD, PIM3, PIP5K1C, PITPNB, PITPNM2, PITX1, PITX3, PLA2G6, PLAGL2, PLD4, PLEKHB2, PLEKHG4B, PLOD3, PLSCR3, PLXNA1, PLXND1, PNCK, PNPLA2, PODXL2, POFUT2, POLM, POLR2E, POU2F2, POU3F1, PPDPF, PPFIA3, PPID, PPM1E, PPP1R12C, PPP1R16B, PPP1R27, PPP5C, PRDM12, PRDM16, PRELID3A, PRKCA, PRKCG, PRKDC, PRODH, PROP1, PRRC2B, PRRG2, PRSS22, PRSS33, PRXL2B, PTBP1, PTGDR2, PTGIS, PTPN1, PTPN18, PTPRF, PTPRS, PYDC1, PYY, RAB35, RAB36, RAB3A, RAB8A, RABEP2, RAC3, RAD51B, RANBP3, RASA3, RASD2, RASL12, RAX, RAX2, RBCK1, RBPMS2, RCOR2, REEP2, REG4, REM2, RFLNB, RFNG, RFT1, RGMA, RGS6, RHBDD1, RHOB, RIN3, RIPK1, RMND5A, RNF126, RNF169, RNF216, RNMT, RNPEPL1, ROR2, RPH3AL, RPL28, RPP25, RRP15, RRP1B, RS1, RTBDN, RXRA, RYR2, S100A16, SACK1H, SAP18, SASH3, SBF1, SBK1, SCD, SCGB3A1, SDHAF2, SEC14L2, SEMA3F, SERPINB9, SETD4, SEZ6, SFN, SFRP5, SGPL1, SGTA, SH2D1B, SH3BP5L, SH3GL1, SH3PXD2A, SH3PXD2B, SHANK2, SIGLEC7, SIGLEC8, SIM2, SIN3B, SIX2, SLC11A1, SLC12A7, SLC16A3, SLC22A13, SLC25A22, SLC25A44, SLC29A4, SLC32A1, SLC34A2, SLC52A3, SLC6A1, SLC6A18, SLC6A8, SLC7A5, SLC8B1, SLITRK1, SLU7, SLX4, SMG7, SNAI3, SNAPC2, SNPH, SNRNP200, SNRNP48, SNTB2, SOCS3, SOCS6, SOD3, SORBS3, SOST, SOX1, SOX10, SOX11, SOX12, SOX3, SPATA33, SPEF1, SPOCK2, SPRED2, SPSB3, SPTBN2, SRCIN1, SRRM4, SS18, SSTR1, ST3GAL2, ST8SIA2, STAT3, STIMATE, STK11, STK33, STK35, STPG1, STX1A, STXBP1, SUFU, SUN2, SUSD6, SVOP, SYNGR1, SYNGR2, SYT15, SYT7, SYVN1, TACC3, TAF8, TATDN2, TBC1D22B, TBX10, TBX15, TBX2, TCF20, TEAD1, TECPR2, TFE3, TGFB1, TGM3, THSD4, TIAM1, TIMM13, TINAGL1, TLK2, TLX3, TMBIM1, TMCO6, TMEM121B, TMEM132A, TMEM132B, TMEM143, TMEM184B, TMEM222, TMEM259, TMEM268, TMEM63C, TNFRSF1B, TNFRSF4, TNFRSF8, TNIP2, TNKS, TNNI1, TNRC6A, TNS4, TOLLIP, TOM1L2, TOR4A, TOX, TOX4, TPPP, TRAF1, TRAK2, TRIM58, TRIM65, TRMT2B, TSKU, TSPAN18, TSPAN33, TSPAN9, TSPYL2, TSPYL4, TTBK1, TTLL12, TTYH3, TUBA8, UBE2K, UBE2NL, UBOX5, UBR4, UBTD1, ULK1, UNC13A, UNC13D, UNK, UPF1, USP11, USP20, USP5, USP6, VANGL1, VASH1, VASP, VAT1, VENTX, VGF, VIPR2, VPS37B, VPS37D, VSIR, VTI1A, VWA1, WBP2, WDR1, WDR7, WDR86, WNK3, WSCD1, WTIP, WWC3, XPO6, XRRA1, YEATS2, ZBTB4, ZBTB46, ZBTB7A, ZBTB7B, ZC3H18, ZCCHC24, ZCCHC3, ZDHHC12, ZFAND3, ZFP3, ZFR2, ZIC2, ZNF19, ZNF2, ZNF264, ZNF275, ZNF395, ZNF490, ZNF512B, ZNF609, ZNF652, ZNF653, ZNF687, ZNF696, ZNF70, ZNF710, ZNF785, ZNF787, ZSWIM7, ZYX
Column: 12885_2018_5016_MOESM1_ESM.xlsx-工作表1-Gene
Caption: PICTAR, and PITA, was used to predict the putative target genes of miR-663a [24]. TGF-β**1**  The putative miR-663a binding sites. The 841 putative miRNA sites that were predicted to binding miR-663a by miRWalk, TargetScan, PITA, DIANAmT, and miRanda programs. (XLSX 64 kb)

Paper: PMC6264054
